Paper: PMC11581779 (part 1 of 2)
Gene lists read by software from the paper's tables and supplementary files (Rummagene). Names were converted to human gene symbols, whatever the organism studied; row order is not kept.

Column: ECE3-14-e70458-s003.xlsx-Squamata-Table_A8_The_transcription_factors_containing_P-SSRs_in_reptile_genomes
Genes (158): AEBP2, ALX4, AR, ARNT, ARX, ASCL2, ATRX, BCL11B, BHLHE22, CCNDBP1, CEBPA, CREBBP, CXXC4, DLX1, DLX2, DLX6, DMRT2, DMRTA2, DNMT3L, E2F5, E4F1, EGR2, EGR3, EN1, EN2, EOMES, EP300, EVX2, FBXL19, FOXA1, FOXA2, FOXC1, FOXD1, FOXD2, FOXD3, FOXE3, FOXG1, FOXI2, FOXJ2, FOXK2, FOXL2, FOXO6, FOXP2, FOXQ1, GATA3, GBX1, GBX2, GSX2, HAND1, HAND2, HIVEP2, HMX1, HOXA10, HOXA11, HOXA13, HOXA2, HOXA4, HOXA5, HOXA9, HOXB1, HOXB2, HOXC5, HOXD11, HOXD8, HOXD9, JUNB, KAT6A, KAT6B, KMT2A, LEF1, MAF, MAFA, MAFB, MBD1, MEF2D, MEOX2, MLXIP, MNT, MNX1, MSC, MSGN1, MSX1, MYC, MYF6, NEUROD1, NEUROG2, NFAT5, NFE2L2, NKX2-3, NKX2-4, NKX2-5, NKX2-8, NKX3-1, NKX6-1, NKX6-2, NPAS2, NR1I3, NR2F1, NR4A2, OLIG3, ONECUT1, ONECUT3, OSR2, OTX1, OTX2, PAX7, PAX9, PGR, POU3F2, POU3F3, POU3F4, POU4F1, POU4F2, POU6F2, PRDM2, PRDM8, PROX1, PTBP2, PTF1A, PURA, RAI1, RFX1, RUNX2, SHOX, SIX3, SOX1, SOX11, SOX17, SP1, SP9, TAL1, TBP, TBR1, TBX1, TCF20, TET3, TFAP2E, TFDP1, TFEB, VAX1, VSX1, VSX2, WT1, XBP1, YY1, ZBTB12, ZBTB26, ZBTB4, ZBTB47, ZBTB7C, ZEB1, ZFHX2, ZFHX3, ZIC1, ZIC2, ZIC3, ZIC5, ZNFX1

Column: ECE3-14-e70458-s003.xlsx-Squamata-Unnamed_1
Genes (221): AEBP2, AHRR, ALX4, AR, ARX, ASCL1, ASCL2, ATOH1, ATRX, BARHL1, BARHL2, BHLHE22, BHLHE23, CCNDBP1, CEBPA, CEBPB, CEBPD, CLOCK, CREB3, CREBBP, CREBZF, CXXC4, DIDO1, DLX2, DLX4, DLX5, DLX6, DMRT1, DMRT2, DMRT3, DMRTA2, EGR1, EGR2, EMX1, EN1, EN2, EOMES, EP300, EPAS1, EVX1, EVX2, FBXL19, FERD3L, FOS, FOXA1, FOXA2, FOXB1, FOXB2, FOXC1, FOXC2, FOXD1, FOXD2, FOXD3, FOXE3, FOXF2, FOXG1, FOXI3, FOXJ2, FOXK2, FOXL2, FOXO3, FOXO4, FOXP1, FOXP2, GATA3, GBX1, GSC, GSX1, GSX2, GTF3A, HAND1, HAND2, HES3, HEY2, HIVEP2, HIVEP3, HLX, HMX1, HOXA1, HOXA11, HOXA13, HOXA2, HOXA4, HOXA5, HOXB13, HOXB2, HOXB5, HOXB9, HOXC11, HOXC4, HOXD10, HOXD11, HOXD13, HOXD3, HOXD8, HOXD9, HSF1, ID4, IKZF1, IRF4, JUNB, JUND, KAT6A, KAT6B, KAT8, KLF18, KLF9, KMT2A, MAF, MAFA, MAFB, MAPKAPK2, MEOX2, MLXIP, MNX1, MSGN1, MSX1, MYB, MYC, MYCL, MYF6, MYOD1, NEUROD2, NEUROG2, NFAT5, NFKB2, NFKBIE, NKX2-1, NKX2-2, NKX2-4, NKX2-8, NKX3-1, NKX6-1, NKX6-2, NPAS2, NR1D1, NR2E1, NR2F1, NR2F2, NR4A2, OLIG1, OLIG2, OLIG3, ONECUT1, ONECUT3, OSR2, OTX1, OTX2, OVOL2, PAX1, PAX4, PDX1, PGR, PHOX2B, PITX2, PLAGL2, POU3F1, POU3F2, POU3F3, POU3F4, POU4F1, POU4F2, POU4F3, POU6F2, PRDM12, PRDM2, PRDM4, PRDM6, PRDM8, PTF1A, PURA, PURB, RAI1, RFX1, RUNX1, RUNX2, SEBOX, SHOX2, SIX3, SIX5, SOX1, SOX11, SOX17, SOX18, SOX3, SOX4, SP1, SP3, SP5, SP8, SP9, TAL1, TBR1, TBX1, TBX18, TBX3, TCF20, TCF7L1, TFAP2E, TFEB, TLX2, TP63, TP73, TSHZ3, TWIST1, VSX1, WT1, YY1, ZBTB10, ZBTB26, ZBTB38, ZBTB45, ZBTB7C, ZEB1, ZFHX2, ZFHX3, ZIC1, ZIC2, ZIC5, ZNF770, ZNFX1

Column: ECE3-14-e70458-s003.xlsx-Squamata-Unnamed_2
Genes (189): AEBP2, ALX4, ARX, ASCL1, ATF6, ATOH1, ATOH8, BCL11A, BCL11B, BHLHE22, BHLHE23, BMAL2, CCNDBP1, CEBPA, CEBPB, CIC, CLOCK, CREBBP, CREBZF, CXXC4, DIDO1, DLX2, DLX4, DLX6, DMRT1, DMRT2, DMRT3, DMRTA2, E2F5, EBF4, EGR1, EGR2, EMX1, EN1, EN2, EOMES, EP300, EVX1, FBXL19, FOXA2, FOXB2, FOXC1, FOXC2, FOXD1, FOXD3, FOXE3, FOXF1, FOXF2, FOXG1, FOXI2, FOXJ2, FOXL1, FOXL2, FOXO4, FOXO6, FOXP2, FOXP4, FOXQ1, GATA3, GBX2, GLI3, GSC, GSX1, GSX2, HAND1, HAND2, HES1, HIVEP2, HIVEP3, HLX, HMX1, HMX3, HOXA1, HOXA10, HOXA11, HOXA13, HOXA3, HOXA4, HOXA5, HOXB13, HOXB3, HOXD9, ID4, ISL2, KAT6B, KLF16, KMT2A, LHX3, MAF, MAFA, MAFB, MEF2D, MEOX2, MLXIP, MNT, MNX1, MXI1, MYC, MYF6, MYOG, NEUROD2, NEUROD4, NFAT5, NFKBIZ, NHLH2, NKX1-2, NKX2-4, NKX3-1, NKX3-2, NKX6-1, NPAS2, NR0B1, NR1D1, NR2F1, NR2F2, NR4A2, OLIG3, ONECUT1, ONECUT2, ONECUT3, OTX1, OVOL2, PASD1, PBX3, PHOX2B, PITX2, POU2F2, POU3F1, POU3F2, POU3F3, POU3F4, POU4F1, POU4F2, POU4F3, POU6F2, PRDM2, PRDM6, PRDM8, PTF1A, PURA, PURB, RAI1, RC3H2, RFX6, RUNX2, RXRB, SCRT1, SEBOX, SHOX, SIX4, SNAPC4, SOX1, SOX11, SOX18, SOX2, SOX21, SOX3, SP1, SP8, SP9, TAL1, TBP, TBR1, TBX1, TBX18, TBX3, TCF20, TFAP2A, TFDP1, TFEB, TP73, TSHZ3, TTF1, TWIST1, UBTF, XBP1, YBX1, ZBTB22, ZBTB41, ZBTB7B, ZBTB7C, ZEB1, ZFHX2, ZFHX3, ZIC1, ZIC2, ZIC3, ZIC4, ZIC5

Column: ECE3-14-e70458-s003.xlsx-Squamata-Unnamed_3
Genes (225): AEBP2, AKNA, ALX4, ARNT, ARX, ASCL1, ASCL2, ATOH8, ATRX, BBX, BCL11A, BCL11B, BHLHA15, BHLHE22, BHLHE41, BMAL2, CAMTA1, CAMTA2, CCNDBP1, CDX2, CEBPA, CEBPB, CEBPD, CIART, CIC, CLOCK, CREB3, CREB3L2, CREBBP, CUX1, CXXC4, DIDO1, DLX2, DLX4, DLX6, DMRT2, DMRTA2, DMRTC2, E4F1, EGR2, EN1, EN2, EOMES, EP300, ERF, ESX1, EVX1, FBXL19, FOSB, FOXA1, FOXA2, FOXB1, FOXC1, FOXC2, FOXD1, FOXD2, FOXD3, FOXF2, FOXG1, FOXI2, FOXK1, FOXL1, FOXL2, FOXO1, FOXP1, FOXP2, FOXQ1, FOXS1, GATA4, GATA6, GBX1, GCFC2, GLIS2, GSC2, GSX1, GSX2, HAND1, HAND2, HES1, HHEX, HIVEP3, HMX3, HNF1B, HOXA10, HOXA11, HOXA4, HOXA5, HOXA7, HOXB1, HOXB13, HOXB3, HOXB5, HOXB9, HOXC10, HOXC5, HOXD11, HOXD13, HOXD3, HOXD8, HOXD9, ITGB7, JUND, KAT6A, KAT6B, KLF2, KLF8, KMT2A, LBX2, LHX9, MAF, MAFA, MAPKAPK2, MEF2A, MEF2D, MEOX1, MEOX2, MLXIP, MNX1, MXI1, MYC, MYCN, MYF5, NEUROD1, NEUROD2, NEUROG2, NFAT5, NFATC3, NFIB, NFKB2, NFKBIE, NKX2-1, NKX2-3, NKX2-8, NKX3-1, NKX6-1, NKX6-2, NR0B1, NR4A2, NR5A1, OLIG1, OLIG2, OLIG3, ONECUT1, ONECUT2, ONECUT3, OSR2, OTX1, PBX1, PDX1, PGR, PHF1, PHOX2A, PHOX2B, PITX2, PLAGL2, POU3F2, POU3F3, POU4F2, POU6F2, PRDM2, PRDM4, PRDM8, PURA, PURB, RAI1, RBL2, RC3H2, RFX1, RORA, RORC, RPA1, RUNX2, SCRT1, SEBOX, SIX5, SNAPC4, SOX1, SOX11, SOX15, SOX18, SOX3, SOX30, SOX4, SP8, SP9, TBP, TBR1, TBX1, TBX2, TBX3, TCF12, TCF20, TCF7, TCF7L1, TET3, TFAP2E, TLX1, TONSL, TP63, TSHZ1, TSHZ3, TTF1, UNCX, VSX1, XBP1, YY1, ZBTB10, ZBTB22, ZBTB26, ZBTB3, ZBTB4, ZBTB45, ZBTB47, ZBTB7B, ZBTB7C, ZBTB8A, ZFHX2, ZFHX3, ZFHX4, ZIC1, ZIC2, ZIC3, ZIC4, ZIC5, ZNF668

Column: ECE3-14-e70458-s003.xlsx-Squamata-Unnamed_4
Genes (178): AEBP2, AR, ARX, ASCL1, ATOH1, ATRX, BARHL1, BARHL2, BCL11A, BHLHE22, BHLHE23, BHLHE41, BMAL2, CEBPB, CIC, CLOCK, CREB3, CREB5, CREBBP, CXXC4, DAXX, DLX2, DLX3, DLX6, DMRT3, DMRTA1, DMRTA2, DNMT3B, E4F1, EGR2, EN1, EN2, EOMES, EP300, ERF, FOSB, FOXA2, FOXB1, FOXB2, FOXC1, FOXD1, FOXD2, FOXD3, FOXF1, FOXF2, FOXI2, FOXK1, FOXL1, FOXL2, FOXO1, FOXO4, FOXO6, FOXP1, FOXP2, GATA6, GBX1, GSX1, GSX2, GZF1, HAND2, HIVEP3, HNF1A, HOXA1, HOXA10, HOXA11, HOXA13, HOXA3, HOXB5, HOXC10, HOXC4, HOXC6, HOXC9, HOXD10, HOXD3, HOXD4, HOXD8, HOXD9, HSF2, ID4, IRF4, ISL2, JUND, KAT6A, KAT6B, KLF12, KLF7, KMT2B, LMX1B, MAF, MAFA, MEOX2, MLXIP, MNT, MNX1, MSC, MSX1, MXD1, MYC, MYCN, MYF6, MYOG, NEUROD1, NEUROD2, NFAT5, NFATC3, NFKBIE, NKX2-3, NKX3-2, NKX6-1, NKX6-2, NR0B2, NR2F6, NR3C2, NR4A2, NR5A1, OLIG1, OLIG2, ONECUT2, ONECUT3, PAX4, PCCA, PGR, POU2F2, POU3F2, POU3F3, POU4F1, POU4F2, PRDM2, PRDM8, PRRX2, PTF1A, PURA, PURB, RAI1, RFX1, RORA, RUNX2, SIX4, SIX5, SNAPC4, SOX1, SOX11, SOX12, SOX18, SOX2, SOX3, SOX4, SOX9, SRF, TAL1, TBP, TBR1, TBX1, TBX15, TBX18, TBX3, TBX4, TCF12, TFAP2A, TFAP4, TGIF2, TSPAN9, TWIST1, UBTF, UNCX, VSX1, YY1, ZBTB22, ZBTB47, ZBTB7A, ZBTB8B, ZBTB9, ZFHX2, ZFHX3, ZIC1, ZIC2, ZIC3, ZIC5

Column: ECE3-14-e70458-s003.xlsx-Squamata-Unnamed_5
Genes (177): AEBP2, AR, ARX, ATOH1, BARHL2, BARX1, BCL11A, BHLHE22, BHLHE23, CEBPA, CEBPB, CLOCK, CNBP, CREBBP, CREBZF, DBP, DLX2, DLX6, DMRT3, DNMT3A, EGR1, EGR3, ELF1, EMX1, EN1, EN2, EOMES, EP300, EVX2, FOSB, FOXA2, FOXB1, FOXC1, FOXC2, FOXD1, FOXD2, FOXE3, FOXF1, FOXF2, FOXG1, FOXH1, FOXI2, FOXI3, FOXJ2, FOXL2, FOXO1, FOXO4, FOXP1, FOXP2, FOXP4, GATA2, GSC, GSX1, GSX2, GZF1, HIVEP3, HMX1, HNF1A, HNF1B, HOXA1, HOXA10, HOXA11, HOXA13, HOXA7, HOXB1, HOXC11, HOXC6, HOXD1, HOXD10, HOXD4, HOXD8, HOXD9, HSF1, ID1, IRF4, ISL2, JUND, KAT6A, KAT6B, KLF7, KMT2A, KMT2B, MAF, MAFA, MAFB, MAPKAPK2, MEOX2, MSC, MSGN1, MXD1, MYCL, MYCN, MYF6, NEUROD1, NEUROD2, NEUROG2, NEUROG3, NFAT5, NFKBIB, NFKBIE, NFKBIZ, NKX2-1, NKX2-5, NKX6-1, NR0B1, NR3C2, NR4A2, OLIG1, OLIG2, OLIG3, ONECUT3, OTX1, PAX1, PBX3, PCCA, PGR, PHOX2B, PITX2, PLAGL2, POU3F2, POU3F3, POU4F1, POU4F2, POU6F2, PRDM12, PRDM2, PRDM6, PRDM8, PRRX2, PTF1A, PURA, PURB, RAI1, RARG, RAX, RBL2, RC3H2, RFX1, RUNX2, SCRT1, SIX4, SIX5, SNAPC4, SOX1, SOX11, SOX17, SOX18, SOX2, SOX4, SOX9, SP1, SP3, SP8, SRF, TBR1, TBX15, TBX4, TCF7L1, TEF, TFAP2A, TFAP2E, TFEB, VAX1, VAX2, YY1, ZBTB10, ZBTB22, ZBTB26, ZBTB45, ZBTB47, ZBTB7C, ZFHX2, ZFHX3, ZIC1, ZIC2, ZIC3, ZIC5

Column: ECE3-14-e70458-s003.xlsx-Squamata-Unnamed_7
Genes (180): AEBP2, AR, ARX, ASCL1, ATOH8, ATRX, BARX1, BCL11A, BHLHE22, CEBPA, CEBPB, CREB1, CREBBP, CUL4B, CXXC4, DAXX, DIDO1, DLX6, DMRTA1, DMRTA2, EGR1, EGR3, EN1, EN2, EP300, ERF, EVX1, EVX2, FBXL19, FOSB, FOXA2, FOXB1, FOXC1, FOXD1, FOXD2, FOXD3, FOXE3, FOXF2, FOXG1, FOXI3, FOXJ2, FOXK1, FOXL2, FOXO1, FOXO4, FOXO6, FOXP1, GATA6, GLIS3, GSX1, GSX2, HAND2, HESX1, HIVEP3, HNF1A, HOXA1, HOXA10, HOXA11, HOXA13, HOXA4, HOXB1, HOXB5, HOXC11, HOXC4, HOXD1, HOXD13, HOXD4, HOXD8, HOXD9, HSF2, JUND, KAT6A, KAT6B, KLF5, KLF7, LEF1, MAF, MAFA, MAFB, MAPKAPK2, MEOX2, MLXIPL, MSX1, MTF2, MXD1, MYCN, MYF5, MYF6, NEUROD2, NFAT5, NFATC3, NFKBIB, NFKBIE, NFKBIZ, NKX2-1, NKX2-3, NKX2-5, NKX6-1, NKX6-2, NR2F6, NR3C2, NR4A2, OLIG1, OLIG2, OLIG3, ONECUT3, PAX1, PBX1, PBX2, PGR, PHF1, PITX2, PLAGL2, POLR2G, POU3F1, POU3F2, POU3F3, POU3F4, POU4F1, POU4F2, POU4F3, POU6F2, PRDM2, PRDM8, PTF1A, PURA, PURB, RAI1, RB1, RBL2, RBPJ, RFX1, RUNX2, SHOX, SIX3, SIX4, SIX5, SOX1, SOX11, SOX12, SOX2, SOX21, SOX3, SOX4, SOX9, SP8, SRF, TAL1, TBR1, TBX1, TBX15, TBX3, TBX4, TCF20, TCF7L1, TFEB, TGIF2, TP63, TTF1, TWIST1, UBTF, UNCX, VSX1, YY1, ZBTB12, ZBTB22, ZBTB26, ZBTB45, ZBTB46, ZBTB47, ZBTB48, ZBTB7B, ZBTB7C, ZBTB9, ZFHX2, ZFHX3, ZIC1, ZIC2, ZIC4, ZIC5

Column: ECE3-14-e70458-s003.xlsx-Squamata-Unnamed_8
Genes (158): AEBP2, AR, ARX, ATOH1, ATOH8, BARX1, BHLHE22, CDX4, CEBPA, CEBPB, CEBPD, CNBP, CREBBP, CREBZF, CUL4B, CXXC4, DAXX, DBP, DLX4, DLX6, DMRTA1, DMRTA2, EGR2, ELF1, EMX1, EN1, EOMES, EP300, EVX2, FOSB, FOXA2, FOXC1, FOXC2, FOXD1, FOXD2, FOXD3, FOXF1, FOXJ2, FOXK1, FOXL2, FOXO1, FOXO4, FOXO6, FOXP1, FOXP2, GATA6, GBX1, GLI3, GSX2, GZF1, HAND1, HAND2, HIVEP3, HMX2, HNF1A, HOXA1, HOXA10, HOXA13, HOXA7, HOXB1, HOXC11, HOXC4, HOXC9, HOXD13, HOXD8, HSF2, ID4, JUND, KAT6A, KAT6B, KMT2A, MAF, MAFA, MEOX2, MSX1, MXD1, MYC, MYCN, MYF5, MYF6, NEUROD2, NEUROG2, NFAT5, NFATC3, NFKBIB, NFKBIE, NHLH1, NKX1-1, NKX2-8, NKX3-2, NKX6-1, NKX6-2, NPAS2, NR2F6, NR4A2, OLIG1, OLIG3, ONECUT3, OTX1, OTX2, PCCA, PDX1, PLAGL2, POU2F2, POU3F2, POU3F3, POU4F1, POU4F2, POU6F2, PRDM2, PRDM8, PURA, RBL2, RFX1, RORA, RPA1, RUNX2, SCRT1, SHOX, SIX5, SNAPC4, SOX1, SOX11, SOX17, SOX2, SOX3, SOX4, SOX9, SP8, TAL1, TBR1, TBX1, TBX15, TBX3, TCF20, TCF7, TCF7L1, TFAP2E, TFAP4, TFEB, TSHZ3, TSPAN9, UNCX, XBP1, YY1, ZBTB10, ZBTB2, ZBTB22, ZBTB26, ZBTB45, ZBTB9, ZEB1, ZFHX3, ZFHX4, ZIC1, ZIC2, ZIC4, ZIC5

Column: ECE3-14-e70458-s003.xlsx-Squamata-Unnamed_9
Genes (117): ARNT, ARX, BCL11A, BHLHE22, CEBPA, CEBPB, CEBPD, CLOCK, CREBBP, CREBZF, CXXC4, DAXX, DLX4, DLX6, DMRTA2, EGR2, EMX1, EN1, EN2, EOMES, EP300, FOSB, FOXA2, FOXB1, FOXC1, FOXC2, FOXD3, FOXF2, FOXL1, FOXL2, FOXO1, FOXP2, GATA6, GBX1, GZF1, HAND1, HES1, HNF1A, HOXA1, HOXA10, HOXA13, HOXA7, HOXB5, HOXC10, HOXC11, HOXC4, HOXC9, HOXD10, HOXD13, HOXD8, HSF2, ID4, MAFA, MAPKAPK2, MEOX2, MSX1, MTF2, MXD1, MYC, MYF5, MYF6, NEUROD2, NEUROG2, NFAT5, NFKBIB, NFYB, NHLH1, NKX1-1, NKX2-8, NKX3-2, NKX6-1, NR5A1, OLIG1, OLIG2, OLIG3, PCCA, PDX1, PLAGL2, POU3F2, POU3F3, POU4F2, POU4F3, POU6F2, PRDM2, PRDM8, PRRX2, PTF1A, PURA, PURB, RAI1, SCRT1, SHOX, SOX1, SOX11, SOX17, SOX2, SOX3, SOX4, SP8, TBX15, TBX3, TCF12, TCF20, TFEB, UNCX, YY1, ZBTB10, ZBTB22, ZBTB26, ZBTB45, ZFHX2, ZFHX3, ZFHX4, ZIC1, ZIC2, ZIC5, ZNF488

Column: ECE3-14-e70458-s003.xlsx-Squamata-Unnamed_10
Genes (224): ALX4, ARX, ASCL1, ATOH1, ATRX, BACH2, BBX, BCL11A, BHLHE22, BHLHE40, BHLHE41, BMAL2, CAMTA2, CDX2, CDX4, CEBPB, CEBPD, CIART, CIC, CLOCK, CREBZF, CRX, CXXC4, DAXX, DIDO1, DMRT2, DMRT3, DMRTA2, DMTF1, EGR1, EGR2, EGR3, EN1, EN2, EOMES, ERF, EVX1, EVX2, FERD3L, FOSL1, FOXA1, FOXA2, FOXB1, FOXB2, FOXC1, FOXC2, FOXD2, FOXD3, FOXE3, FOXF1, FOXF2, FOXG1, FOXJ2, FOXL2, FOXN2, FOXO3, FOXO4, FOXO6, FOXP1, FOXP2, FOXP4, FOXQ1, GBX2, GSC, GSX1, GSX2, HAND1, HES3, HHEX, HIF3A, HIVEP3, HMGA2, HMX1, HMX3, HNF1A, HNF1B, HOXA1, HOXA10, HOXA11, HOXA13, HOXA2, HOXA3, HOXA4, HOXA5, HOXA7, HOXB2, HOXB3, HOXB4, HOXB5, HOXD11, HOXD13, HOXD3, HOXD4, HOXD8, HOXD9, HSF1, ISL2, JUNB, JUND, KAT6A, KAT6B, KLF12, KLF16, KLF7, KMT2A, KMT2B, LMX1A, MAF, MAFB, MEOX2, MNX1, MSC, MSX1, MYC, MYCL, MYCN, NEUROD1, NEUROG2, NFAT5, NFATC3, NKX1-1, NKX2-1, NKX2-2, NKX2-3, NKX6-1, NKX6-2, NR0B1, NR1D1, NR2E3, NR2F1, NR2F2, NR3C2, NR4A2, NR5A1, OLIG1, OLIG2, OLIG3, ONECUT1, ONECUT3, OTX1, OTX2, PAX1, PAX9, PBX1, PBX3, PDX1, PHOX2B, PITX2, POU2F2, POU3F1, POU3F2, POU3F4, POU4F2, POU4F3, POU6F2, PRDM2, PRDM4, PRDM8, PROX1, PTF1A, PURB, RAI1, RFX1, RFX6, RORC, RUNX2, RXRB, SHOX, SHOX2, SIX3, SIX4, SNAPC4, SOX1, SOX11, SOX17, SOX2, SOX21, SOX3, SOX4, SOX7, SP1, SP4, SP8, SP9, TBR1, TBX1, TBX18, TBX3, TCF7, TCF7L1, TEF, TET3, TFAP4, TFDP1, TFEB, TLX1, TP53, TSHZ3, TTF1, TWIST1, UBTF, UNCX, VAX1, WT1, XBP1, YBX1, YBX2, YY1, ZBTB17, ZBTB22, ZBTB33, ZBTB4, ZBTB45, ZBTB47, ZBTB7B, ZBTB7C, ZEB1, ZFHX2, ZFHX3, ZIC1, ZIC2, ZIC3, ZIC4, ZIC5

Column: ECE3-14-e70458-s003.xlsx-Squamata-Unnamed_11
Genes (227): AEBP2, ALX1, ALX4, AR, ARX, ASCL1, ATOH8, ATRX, BARHL2, BARX1, BARX2, BCL3, CAMTA1, CDX2, CEBPA, CEBPB, CEBPD, CLOCK, CREBBP, CUL4A, CUX1, CUX2, CXXC4, DLX2, DLX4, DLX6, DMRT2, DMRTA1, DMRTA2, E2F1, E2F3, EGR1, EGR2, EGR3, EGR4, ELF2, EMX2, EN1, EN2, EP300, ETV5, EVX1, EVX2, FOXA1, FOXB1, FOXC1, FOXD1, FOXD2, FOXD3, FOXE1, FOXF1, FOXF2, FOXG1, FOXH1, FOXI2, FOXJ2, FOXK2, FOXL2, FOXN4, FOXO3, FOXO4, FOXO6, FOXP1, FOXP2, GATA1, GATA6, GBX2, GLIS2, GSX1, GSX2, HES1, HES7, HIVEP1, HIVEP3, HLX, HMX2, HMX3, HOXA1, HOXA10, HOXA13, HOXA5, HOXA7, HOXB1, HOXB13, HOXB2, HOXB7, HOXC11, HOXC5, HOXD12, HOXD13, HOXD3, HOXD4, HOXD9, ID1, ID4, IKZF1, IRF5, JUNB, JUND, KAT6A, KAT6B, KAT8, KDM2A, KLF8, KMT2A, KMT2B, LBX1, LMX1A, MAF, MAFA, MAFB, MBD1, MEF2A, MEF2D, MEOX2, MLXIP, MNX1, MSC, MSX2, MYOD1, NEUROD1, NEUROG2, NFAT5, NFATC3, NFKBIE, NFKBIL1, NFKBIZ, NKX1-1, NKX2-1, NKX2-2, NKX2-3, NKX2-4, NKX2-5, NKX3-2, NKX6-1, NKX6-2, NKX6-3, NPAS2, NR0B1, NR1D2, NR2F2, NR3C2, NR4A2, NR5A1, ONECUT2, ONECUT3, OSR2, OTX1, PAX1, PAX9, PBX1, PDX1, PGR, PHF1, PITX1, PLAGL2, POU3F1, POU3F2, POU3F3, POU4F1, POU4F2, POU4F3, POU6F2, PRDM2, PRRX2, PTBP2, PURA, PURB, RAX, RFX6, RUNX2, SCRT2, SHOX, SHOX2, SIX3, SOX11, SOX17, SOX18, SOX2, SOX21, SOX30, SOX4, SOX7, SP3, SP4, SP5, SP7, SP8, SRF, TAL1, TBR1, TBX1, TBX18, TBX2, TBX3, TCF12, TCF20, TCF21, TCF7L1, TFAP2A, TFAP2E, TLX3, TSHZ2, TSHZ3, TTF1, TWIST1, UBTF, UNCX, VAX1, VAX2, VSX1, WT1, YY1, ZBTB10, ZBTB22, ZBTB26, ZBTB46, ZBTB47, ZBTB9, ZFHX2, ZFHX3, ZFPM1, ZIC1, ZIC2, ZIC3, ZIC5, ZNFX1

Column: ECE3-14-e70458-s003.xlsx-Squamata-Unnamed_12
Genes (251): AEBP2, AKNA, ALX4, AR, ARNT2, ARX, ASCL1, ATF1, ATF3, ATOH1, ATOH8, ATRX, BACH2, BATF, BCL11B, BHLHE22, BHLHE40, BHLHE41, BMAL2, CAMTA1, CDX2, CEBPA, CEBPB, CEBPG, CLOCK, CREBZF, CUX2, DLX1, DLX2, DLX4, DLX5, DMRT1, DMRT2, DMRTA1, DMRTA2, E2F3, E2F5, EGR1, EGR2, EGR3, EMX2, EN1, EN2, EOMES, EVX2, FOS, FOSB, FOXA1, FOXA2, FOXB2, FOXC1, FOXD1, FOXD2, FOXD3, FOXE3, FOXF1, FOXF2, FOXG1, FOXI2, FOXI3, FOXJ2, FOXK1, FOXK2, FOXL1, FOXL2, FOXN2, FOXN4, FOXO1, FOXO3, FOXP1, FOXP2, FOXQ1, GATA1, GFI1, GFI1B, GSX1, GSX2, GTF3A, HAND1, HAND2, HHEX, HIVEP1, HLX, HMGA2, HMX3, HNF4G, HOXA1, HOXA11, HOXA13, HOXA2, HOXA4, HOXA9, HOXB2, HOXB3, HOXB4, HOXB5, HOXC4, HOXC5, HOXD1, HOXD10, HOXD11, HOXD13, HOXD3, HOXD8, HOXD9, ID2, ID4, IKZF3, IRF2, IRF6, JUN, JUNB, KAT6A, KAT6B, KLF4, KLF5, KLF8, KMT2B, LBX1, MAFA, MAFB, MAPKAPK2, MBD1, MEF2A, MEOX2, MNX1, MSC, MSX2, MXD3, MYC, MYF5, MYOD1, NEUROD1, NEUROD2, NEUROG2, NFAT5, NFATC3, NFIB, NFKB1, NFKBIA, NHLH2, NKX2-1, NKX2-3, NKX2-4, NKX2-5, NKX2-8, NKX3-2, NKX6-1, NKX6-2, NPAS2, NPAS3, NR0B1, NR1D2, NR2F2, NR2F6, NR3C2, NR4A2, NR5A1, OLIG1, OLIG2, ONECUT1, ONECUT3, OTX1, PAX1, PBX1, PGR, PHF1, PHOX2A, PHOX2B, PITX3, PLAGL2, POU3F1, POU3F2, POU3F3, POU3F4, POU4F1, POU4F2, POU4F3, POU6F1, POU6F2, PRDM12, PRDM6, PRDM8, PTBP2, PURA, PURB, RAI1, RAX, RBL1, RC3H1, RC3H2, RFX1, RFX6, RUNX2, RUNX3, SCRT1, SEBOX, SHOX, SHOX2, SIX5, SOX1, SOX11, SOX17, SOX18, SOX2, SOX21, SOX30, SOX4, SOX9, SP3, SP5, SP9, SRF, TBX1, TBX15, TBX2, TBX21, TBX3, TEF, TET3, TFAP4, TFE3, TFEC, TLX1, TLX3, TONSL, TP53, TSHZ3, TSPAN9, TTF1, UBTF, UNCX, VSX1, VSX2, WT1, YBX2, YY1, ZBTB10, ZBTB47, ZBTB6, ZBTB9, ZFHX2, ZFHX3, ZFHX4, ZFPM1, ZGLP1, ZIC2, ZIC3, ZIC4, ZIC5, ZNF777

Column: ECE3-14-e70458-s003.xlsx-Squamata-Unnamed_14
Genes (208): AEBP2, AHR, ALX4, ARX, ATOH8, BARHL2, BHLHE22, BHLHE41, CEBPA, CEBPB, CIC, CLOCK, CNBP, CREBBP, CREBZF, CUL4B, CUX2, CXXC4, DLX2, DLX3, DLX4, DLX6, DMRTA1, DNMT1, DNMT3B, EGR2, EN1, EN2, EOMES, EP300, ETV5, EVX1, FOXA1, FOXA2, FOXB2, FOXC1, FOXD1, FOXD2, FOXD3, FOXE1, FOXF1, FOXG1, FOXI2, FOXI3, FOXK2, FOXL1, FOXL2, FOXN1, FOXO1, FOXO6, FOXQ1, GATA3, GBX1, GLIS2, GSC, GSX1, GSX2, HMX3, HNF1A, HOXA1, HOXA10, HOXA11, HOXA13, HOXA2, HOXA3, HOXA4, HOXA5, HOXB2, HOXB3, HOXB5, HOXB9, HOXC10, HOXC5, HOXC8, HOXD1, HOXD11, HOXD12, HOXD13, HOXD3, HOXD8, HOXD9, HSF1, IRF4, IRF6, JUNB, JUND, KAT6A, KAT6B, KLF4, KMT2A, KMT2B, MAF, MAFA, MEF2D, MEOX1, MEOX2, MLXIP, MNT, MSC, MXD1, MYC, MYCL, MYCN, MYOD1, NEUROD1, NEUROD2, NEUROD4, NEUROG2, NFAT5, NFKB1, NFKBIZ, NHLH1, NKX1-1, NKX2-1, NKX2-3, NKX2-4, NKX2-8, NKX6-2, NPAS2, NR0B1, NR1D1, NR2F1, NR3C2, NR4A2, NR5A1, NRL, OLIG2, ONECUT1, ONECUT2, ONECUT3, OTX1, OTX2, OVOL2, PASD1, PDX1, PGR, PHF1, PHF19, PHOX2B, PITX2, POU3F2, POU3F3, POU4F2, POU6F2, PRDM2, PRDM6, PROX1, PTBP2, PURA, PURB, RAI1, RC3H2, RFX1, RORC, RREB1, RUNX1, RUNX2, SCRT1, SEBOX, SHOX, SIX3, SIX5, SOX1, SOX11, SOX12, SOX17, SOX18, SOX2, SOX21, SOX3, SOX30, SOX4, SP3, SP8, SRF, TAL1, TBR1, TBX1, TBX2, TBX3, TBX4, TCF20, TCF7, TET1, TET2, TFAP4, TLX2, TSHZ1, TTF1, UNCX, WT1, XBP1, YY1, ZBTB22, ZBTB24, ZBTB26, ZBTB4, ZBTB7C, ZBTB9, ZFHX2, ZFHX3, ZIC1, ZIC2, ZIC3, ZIC4, ZIC5, ZNF142, ZNF777
